Source: Rummagene, which extracts columns of genes from supplementary tables. Genes are given as human symbols even where the study used another organism, and not in the table's order.

Genes (7): DNMBP, DYNLRB1, EEA1, SNAP29, SQSTM1, UBQLN1, UBQLN2
Column: fimmu-12-795053.nxml--Gene_symbol
Caption: in the process of autophagy as indicated by these two software is presented in **Table 3**  List of proteins associated with autophagy and retrograde transport, identified to be upregulated in B*2704-transfected cellsRAB7SQSTM1SNAP29UBQLN1UBQLN2EEA1DYNLRB1DNMBP

Paper: PMC8785436
